Paper: PMC7723295
Gene lists read by software from the paper's tables and supplementary files (Rummagene). Names were converted to human gene symbols, whatever the organism studied; row order is not kept.

Column: LSA-2020-00680_TableS5.xlsx-TableS5_BRCA_gdTsubtype_markers-Table_S5_Differentially_expressed_genes_between_breast_tumour_infiltrating_γδ-T_subtypes
Genes (434): A2M, ABCB1, ABCB11, ABHD2, ABI3, ABL1, ABTB2, ABTB3, ACTB, ACTG1, ADAM10, ADCY3, ADGRG1, ADGRG3, ADRB2, AHI1, AK5, AKR1C3, AOAH, AP2M1, APBA2, ARHGAP26, ARL4C, ARPC2, ARRB1, ARSG, ASXL2, ATF7IP2, ATP8A1, ATP8B4, AXIN1, B3GNT5, B3GNT7, B4GALT5, BCL2, BCR, BHLHE40, BIN2, BMAL1, BNC2, BPGM, BRD7, BRF1, BTN3A1, C2CD5, CADM1, CALM1, CAPN12, CARD11, CASK, CASP10, CBLB, CCDC88C, CCL3, CCL4, CCL5, CCND2, CCND3, CD226, CD38, CD63, CD7, CDC42SE1, CDK17, CDK6, CEBPD, CEP112, CEP78, CERK, CFL1, CHMP1B, CHN2, CHST12, CLEC2B, CLIC3, CLNK, CMC1, CMIP, CNOT2, CPEB4, CPQ, CRIM1, CRY1, CTNNB1, CTSD, CX3CR1, CYBA, CYRIB, CYTH3, DDIT4, DDOST, DDX52, DENND1B, DGKD, DHRS3, DIP2A, DOCK5, DOCK8, DOK6, DPP4, DSTN, DUSP10, DUSP2, EFHD2, EIF4G3, EMP3, EPB41L2, EPHA4, ERGIC1, ERN1, ESYT2, ETFA, EVA1C, F2R, FAM53B, FANCA, FBXO34, FCER1G, FCGR3A, FGFBP2, FGR, FKBP11, FNDC3B, FOS, FOSL2, FOXK2, GAB1, GAB3, GALNT10, GALNT11, GALNT2, GAS7, GBE1, GCHFR, GEM, GFOD1, GK5, GLCCI1, GLIPR2, GNAL, GNG2, GNLY, GNPTAB, GPR65, GRAP2, GSAP, GSTP1, GTF3C1, GYG1, GZMA, GZMB, GZMH, GZMK, GZMM, HAVCR2, HCST, HIP1, HIPK2, HIRA, HOPX, HSH2D, HSPA5, ID2, IFITM1, IFITM2, IFNGR1, IGF1R, IL12RB2, IL18RAP, IL21R, IL2RB, IL2RG, IRAG2, IRF2BPL, ITCH, ITGA1, ITGA5, ITGAE, ITGAL, ITGAM, ITGB1, ITGB2, JAK1, JAZF1, JMJD6, KANSL1, KCNQ5, KDM2A, KDM5B, KLHDC4, KLRB1, KLRC1, KLRD1, KLRF1, KLRG1, KLRK1, KPNA3, KRT81, KRT86, L3MBTL4, LAT, LAT2, LBH, LDB2, LDHA, LGALS1, LINGO2, LITAF, LLGL2, LNPEP, LONRF3, LPCAT1, LPP, LUZP1, LY6E, LYAR, LYST, MADD, MAFF, MANF, MAP3K4, MAZ, MCF2L2, MCTP2, ME1, MECP2, MED14, MED15, MICAL2, MNAT1, MPG, MPZL3, MRPS6, MSL2, MTF2, MYBL1, MYL12A, MYO1F, MYO1G, NAPA, NCAM1, NCR3, NDUFA12, NEO1, NFATC2, NFE2L2, NFKB1, NFKBIA, OSTF1, OXSR1, PACSIN2, PAFAH2, PAK1, PARP8, PBX4, PCED1B, PCSK7, PDE4D, PDE7A, PDE8A, PDGFD, PDIA6, PDK3, PELO, PFN1, PHACTR2, PHAX, PHF20, PIK3AP1, PIK3CD, PIK3R1, PITPNC1, PLAC8, PLCB1, PLCG2, PLEKHA2, PLEKHF1, PLXNA4, POMP, PON2, PPM1L, PPP1R18, PPP1R9A, PPP2R3A, PPP2R5C, PPP3R1, PREX1, PRKX, PRR5L, PSEN1, PTGDS, PTGER2, PTPN12, PTPN4, PTPN7, PTPRE, PTPRJ, PXN, PYHIN1, PZP, RAB18, RAD9A, RALGAPA1, RAP1B, RAP1GAP2, RAP2B, RASA3, RASGRF2, RBBP4, RBM22, RBPJ, REL, REV3L, RGS2, RHBDF2, RIN3, RIPK2, RIPOR2, RNF115, RNF167, RNF168, RORA, RUNX3, S100A4, S100B, SACM1L, SAE1, SAMD3, SATB1, SBF2, SECISBP2L, SESN1, SET, SETBP1, SFMBT2, SH3GLB1, SIK1, SIRT2, SKI, SLA, SLA2, SLAMF7, SLC12A2, SLC16A3, SLC1A4, SLC38A1, SLC39A10, SLC4A10, SLC7A5, SLCO4C1, SLFN5, SLK, SMAD5, SND1, SNTB1, SOS2, SPECC1, SPG21, SPN, SPOCK2, SPON2, SRGAP3, SSBP3, SSX2IP, ST3GAL2, ST3GAL4, ST3GAL5, ST8SIA6, STARD3NL, STARD9, STAT4, STK38, STRN, SUN2, SUSD1, SVIL, SYAP1, SYNE1, SYTL3, TAFA1, TANC2, TARP, TARS1, TBCB, TC2N, TCTN3, TENT4B, TES, TESK2, TFDP2, TG, TGFB1, TGFBR3, THOC7, TIGIT, TLE5, TM9SF1, TMEM117, TMEM181, TMEM71, TMX4, TNFRSF18, TNFRSF1B, TPST2, TRAPPC10, TRAPPC8, TSPAN32, TTC38, TTC39C, TYROBP, UBE2F, UBN2, UBR1, UCK2, UPP1, USF3, USP28, VAV3, VCL, VPS37B, VTI1B, WDR37, WHRN, WIPF3, YAF2, ZBTB2, ZCCHC14, ZEB2, ZFYVE9, ZNF331, ZNF611, ZNF683, ZNF710, ZNF827

Column: LSA-2020-00680_TableS3.xlsx-Table_S3_PBMC_subtype_markers-Table_S3_Differentially_expressed_genes_between_PBMC_clusters
Genes (399): ABHD17A, ABI3, ACAP1, ACTB, ACTG1, ACTN1, ACTR3, ADD3, ADGRG1, ADRB2, ADSL, AIF1, AKIRIN1, AKR1C3, ALKBH7, ALOX5AP, ANP32A, ANP32B, ANTKMT, AOAH, AP1S2, APMAP, APOBEC3C, APOBEC3G, AQP3, ARGLU1, ARHGAP15, ARHGEF1, ARID5B, ARL6IP5, ARPC2, ASCL2, ATP5F1C, ATXN10, B2M, B3GNT2, BAZ2B, BEX3, BEX4, BIN2, BIRC2, BIRC3, BSG, BTG1, CALM2, CAMK4, CAP1, CCDC167, CCDC57, CCDC69, CCL4, CCL5, CCM2, CCND3, CCNG2, CCNI, CCR2, CCR5, CCR6, CCR7, CCSER2, CCT8, CD160, CD247, CD27, CD28, CD300A, CD320, CD3D, CD3G, CD44, CD52, CD63, CD7, CD74, CD79A, CD84, CD99, CEBPD, CHD4, CHI3L2, CHMP7, CHST12, CHST2, CLDND1, CLEC11A, CLIC1, CLIC3, CMC1, CNN2, COMMD6, COTL1, COX6C, CRIP1, CRTAM, CSK, CST7, CTSA, CTSC, CTSD, CTSH, CTSW, CX3CR1, CXCR3, CXCR6, CXXC5, CYBA, CYRIB, DBI, DCAF7, DCK, DGKA, DOK2, DPP4, DUSP2, DYNLL1, EDEM2, EEF1A1, EEF1B2, EEF2, EEIG1, EFHD2, EIF3E, EIF3H, EIF3L, EIF4B, EIF4G2, EIF5A, ELF1, EMP3, EPB41, EPHX2, ESYT1, ETFB, ETS1, EVL, FBLN5, FBXL3, FCGR3A, FCGRT, FCMR, FCRL6, FGFBP2, FGR, FKBP1A, FLNA, FNBP1, FOXP1, FYB1, GCSAM, GNG2, GNLY, GNPTAB, GPR171, GPR183, GPR65, GRK6, GSTP1, GTF3A, GTF3C1, GYG1, GYPC, GZMA, GZMB, GZMH, GZMK, GZMM, H2AC6, H2BC12, H3-3A, HDAC2, HDAC7, HMGA1, HMGN1, HMGN2, HOPX, HSPB1, ID2, ID3, IFITM1, IFITM2, IFNAR2, IFNGR1, IKZF2, IL23R, IL7R, INF2, IP6K2, IRF2BP2, ISG20, ITGAL, ITGAM, ITGB1, ITGB2, ITM2C, JAML, KLRB1, KLRD1, KLRG1, LAIR1, LAT, LDHB, LDLRAP1, LEF1, LGALS1, LGALS3, LIMD2, LITAF, LPCAT1, LPGAT1, LSM2, LSP1, LST1, LTB, LTK, LUC7L3, LYAR, MACROH2A1, MAF, MAL, MAP3K1, MAPK1, MARCKSL1, MATK, MCUB, MDM4, MFGE8, MKNK1, MLLT11, MLXIP, MT2A, MYC, MYO1F, MYO1G, MYOM2, N4BP2, NAP1L4, NBEAL1, NCF1, NCR3, NELL2, NHERF1, NIN, NKG7, NOSIP, NRROS, NSMCE1, NUCB2, PABPC1, PARP1, PATL2, PDCD4, PFDN5, PFN1, PGLS, PHACTR2, PIK3IP1, PIM2, PLAC8, PLEK, PLEKHF1, PLEKHG3, PPM1M, PPP1CA, PPP1CC, PPP1R18, PPP2R5C, PPP4R2, PRF1, PRKCA, PRKCH, PRMT1, PRPSAP2, PRSS23, PSAP, PTEN, PTGDR, PTGER2, PYHIN1, R3HDM4, RAB37, RACK1, RAP1B, RASGRP2, RBL2, RCAN3, RGCC, RHOC, RHOH, RIC3, RIPOR2, RORC, RPIA, RPL10, RPL10A, RPL11, RPL12, RPL13, RPL18A, RPL19, RPL21, RPL22, RPL29, RPL30, RPL32, RPL34, RPL36, RPL4, RPL8, RPLP0, RPLP1, RPLP2, RPS13, RPS14, RPS16, RPS18, RPS2, RPS25, RPS28, RPS3A, RPS4Y1, RPS5, RPS6, RPS9, RTKN2, RTN4, S100A4, S100A6, S1PR5, SAMD3, SARAF, SDCCAG8, SERINC5, SESN1, SH3BGRL3, SH3BP5, SLC25A5, SLC4A10, SLFN5, SMARCA4, SMC4, SOX4, SPINT2, SPN, SPON2, SRGN, ST13, STARD3NL, STING1, STK17A, STK17B, STMN1, STMN3, STT3B, SUSD3, SYPL1, TBX21, TCF12, TCF7, TESPA1, THEMIS2, TIMM10, TLE4, TMEM123, TMIGD2, TMSB10, TMSB4X, TNFAIP8, TNFRSF1B, TNFRSF25, TNRC6B, TOB1, TOX, TPM4, TPR, TPST2, TRABD2A, TRAF3IP3, TRAF5, TRAT1, TTC38, TUBA1A, TXK, TYROBP, UBE2F, UBE2V2, UBL7, UCP2, USP11, WDR1, XCL1, YBX1, YWHAH, ZEB2, ZFX, ZNF101, ZNF428, ZNF683, ZSCAN18

Column: LSA-2020-00680_TableS6.xlsx-Table_S6_BRCA_gdT_global-Table_S6_Differentially_expressed_genes_in_γδ-T_subtypes_between_all_breast_tumour_infiltrating_immune_cells
Genes (103): A2M, ABCB1, ABHD2, ABTB2, ADAM28, AGPAT4, AHI1, APBA2, ATP8B4, AUTS2, B3GNT7, BCR, BNC2, CADM1, CD247, CD63, CD7, CEBPD, CLNK, CMC1, CNOT2, CTSW, CYTH3, DAPK2, DGKD, DOCK5, FAM53B, FCER1G, FGFBP2, FOXK2, GALNT2, GAS7, GEM, GK5, GNLY, GOLIM4, GZMB, GZMH, HAVCR2, HOPX, HSH2D, IFITM2, IGF1R, IL12RB2, ITGA1, ITGAL, ITGB1, KCNQ5, KLHDC4, KLRB1, KLRC1, KLRD1, KLRF1, KLRK1, L3MBTL4, LARGE1, LDB2, LINGO2, LYN, MCTP2, MTSS1, MYO1F, NCALD, NCAM1, NCR1, NKG7, PDE7B, PDGFD, PIK3AP1, PLAC8, PLCB1, PLCG2, PPP1R9A, PRF1, PRKX, PTPN12, PTPN7, PZP, RAP1GAP2, RAP2B, RASA3, RGS2, RIN3, S100B, S1PR5, SAMD3, SGCD, SH2D1B, SPON2, SRGAP3, SSBP3, TFDP2, TGFBR3, TMCC3, TTC38, TXK, TYROBP, UBE2F, VAV3, YES1, ZBTB16, ZEB2, ZNF683
